Paper: PMC9659592
Gene lists read by software from the paper's tables and supplementary files (Rummagene). Names were converted to human gene symbols, whatever the organism studied; row order is not kept.

Column: Table1.DOCX-0-Gene
Caption: Click here for additional data file
Genes (8): GAPDH, PSMC5, PSMA4, PSMA3, PSMC2, PSME3, PSMD11, PSMB2
